Paper: PMC9204946
Source: Rummagene, which extracts columns of genes from supplementary tables. Genes are given as human symbols even where the study used another organism, and not in the table's order.

Column: 13053_2022_Article_232.nxml--Gene
Caption: and bilateral disease (n = 25). These included invasive ductal carcinoma (IDC) (n = 25**7**)  Pathogenic and likely pathogenic variants identified in genes other than BRCA1 and BRCA2ATMBARD1CHEK2FANCMMLH1MSH6MUTYHNF1PALB2RAD51DTP53
Genes (11): ATM, BARD1, CHEK2, FANCM, MLH1, MSH6, MUTYH, NF1, PALB2, RAD51D, TP53
